Paper: PMC10724909
Source: Rummagene, which extracts columns of genes from supplementary tables. Genes are given as human symbols even where the study used another organism, and not in the table's order.

Column: 12931_2023_2621_MOESM1_ESM.xlsx-Table_S4-Unnamed_3
Caption: the study population. Details of each GWAS were described in Additional file 1: Table **S1**  Supplementary Material 1
Genes (150): ABO ADAM19 ADAMTSL3 ADGRG6 AFF3 AP2A2 ARHGAP42 ARMS2 ASCC2 BMP6 BTN2A1 BTN3A2 C2 C5orf63 CACNA1D CARMIL1 CEPT1 CFDP1 CHRM3 CHSY3 COP1 COX7A2L CPEB4 CTSB CXADR DDR1 DNM2 DOCK9 EEFSEC EFNA1 EMC2 ERC1 FAF1 FAM13A FBXL20 FCHSD2 FGF10 FNIP1 FOXA3 FOXP1 GALK2 GANAB GLIS3 H2AC6 H2BC15 H2BC17 H2BC7 H3C11 H3C12 H4C11 H4C12 H4C13 HHIP HINT1 HLA-A HLA-C HLA-DQA2 HLA-DRA HLA-DRB1 HLX HORMAD2 HOXC8 HSD17B12 HSPA4 IFT38 IL33R ILRUN IQCH IRF1 JAZF1 LBHD1 LINC02210-CRHR1 LMX1B MAP2 MECOM MFAP2 MFHAS1 MST1 MST1R MYPN NARS2 NCAM1 NMBR NPNT NR5A2 NSF NTM NTN4 NUCKS1 NUPR1 OR10C1 OR2B2 PABPC4 PBX2 PCLO PDLIM4 PEAK1 PGAP3 PHF2 PIK3C2B POM121L2 PPA2 PRR16 PTHLH RAB5B RBMS1 RDH14 RORC RREB1 SATB2 SCAPER SCUBE2 SFTA2 SGF29 SH3GL3 SKAP1 SKI SLC14A2 SLC17A1 SLC2A4RG SLC39A8 SMAD3 SMG6 SNAPC4 SPATA31D1 SYMPK TBC1D21 TCP11 TEAD1 THADA THRAP3 THSD4 TIGD2 TPPP TRAIP TSHZ3 TSPAN14 TWIST2 TYK2 USP34 WHR1 WNT3 WNT7A WWP2 ZC3H11B ZMAT5 ZMIZ1 ZNF322 ZSCAN23 ZSCAN31

Column: 12931_2023_2621_MOESM1_ESM.xlsx-Table_S6-Table_S6_Available_drugs_for_pleiotropic_genes
Caption: the study population. Details of each GWAS were described in Additional file 1: Table **S1**  Supplementary Material 1
Genes (16): CACNA1D CHRM3 DDR1 GANAB HINT1 HLA-A HLA-DRA HLA-DRB1 HSPA4 MAP2 MST1R NARS2 PIK3C2B RDH14 SMG6 TYK2
